Gene lists read by software from the paper's tables and supplementary files (Rummagene). Names were converted to human gene symbols, whatever the organism studied; row order is not kept.

Genes (1655): A2ML1 AADACL2 AADACL3 AARD ABCA8 ABCC8 ABI3BP ABRA ACACB ACADL ACER1 ACHE ACKR1 ACOX2 ACSM3 ACSM5 ACSM6 ACSS3 ACTA1 ACTL8 ACTN2 ACTN3 ADAM12 ADAM23 ADAM8 ADAMTS12 ADAMTS14 ADAMTS16 ADAMTS19 ADAMTS2 ADAMTS20 ADAMTS6 ADAMTS7 ADAMTS8 ADCY10 ADCY2 ADCY8 ADCYAP1R1 ADD2 ADGRB3 ADGRE1 ADGRF1 ADGRG2 ADH1A ADH1B ADH1C ADH4 ADHFE1 ADIPOQ ADPRHL1 ADRA1A ADSS1 AFF2 AFP AGBL1 AGFG2 AGR2 AGXT AHSG AIF1L AIM2 AKAP19 AKR1C1 AKR1C2 AKR1C3 AKR1C8 ALDH1A2 ALDH1L1 ALLC ALOX12 ALPK3 ALPP AMDHD1 AMHR2 AMIGO2 AMOT AMPD1 AMTN AMY1B AMZ1 ANGPTL1 ANGPTL5 ANGPTL7 ANK1 ANK2 ANKRD2 ANKRD20A1 ANKRD23 ANKRD30BL ANKRD34B ANKS1B ANO1 ANO4 ANO5 ANXA1 ANXA10 ANXA13 ANXA9 APBA2 APELA APLN APOBEC2 APOBEC4 APOD AQP10 AQP2 AQP4 AQP5 AQP7 ARG1 ARHGAP20 ARHGAP36 ARMC3 ARPP21 ARSF ARSJ ART1 ART3 ART4 ART5 ARTN ASB10 ASB11 ASB12 ASB14 ASB15 ASB16 ASB2 ASB4 ASCL3 ASPA ASPHD1 ASPN ATOH1 ATOH7 ATOH8 ATP13A4 ATP1A2 ATP1A4 ATP2A1 ATP2B2 ATP6V0A4 ATP6V1B1 AZGP1 B3GALT1 B3GALT5 B3GNT6 B4GALNT1 B4GALNT2 BARX2 BATF2 BCAS1 BCAT1 BCL2L15 BEST3 BMP3 BMP5 BMP8A BOC BPIFA1 BPIFA2 BPIFB1 BPIFB2 BPIFB3 BPIFB6 BRDT BRINP3 BSND BST2 C10orf71 C11orf87 C14orf180 C15orf62 C16orf89 C19orf81 C19orf84 C1QL1 C1QL4 C1QTNF6 C1QTNF7 C1QTNF9 C1orf87 C20orf141 C20orf144 C2orf78 C4orf54 C6 C6orf58 C7 C9orf152 CA10 CA3 CA4 CA6 CA7 CA9 CAB39L CABS1 CABYR CACNA1B CACNA1S CACNB4 CACNG1 CACNG6 CADM2 CALB1 CALML6 CAMK2A CAMK2B CAMK2N2 CAND2 CAP2 CAPN14 CAPN3 CAPN5 CAPN6 CAPN9 CAPSL CARNS1 CASQ1 CAV3 CAVIN4 CBLN1 CBLN2 CBS CBY2 CCDC160 CCDC178 CCDC187 CCDC33 CCDC38 CCDC60 CCDC63 CCER2 CCIN CCL11 CCL14 CCL23 CCL28 CCN4 CCN5 CCNA1 CCNP CD276 CD300LG CD70 CDH10 CDH11 CDH12 CDH20 CDH22 CDH26 CDH4 CDK5R2 CDKN2A CDNF CDX1 CDX2 CEACAM1 CEACAM7 CEBPE CELSR3 CERCAM CES1 CES3 CFAP107 CFAP221 CFAP251 CFAP47 CFAP57 CFAP61 CFAP65 CFAP91 CFAP95 CFD CFHR4 CFL2 CFTR CGB5 CGB8 CGNL1 CHAD CHAT CHIT1 CHRDL1 CHRM1 CHRNA10 CHST11 CHST2 CHST4 CHST7 CHST9 CIDEA CIDEC CILP CILP2 CIMAP2 CIMIP2B CIROZ CKM CKMT2 CLCA4 CLCN1 CLCN4 CLCNKB CLDN10 CLDN11 CLDN14 CLDN6 CLEC12A CLEC1B CLEC3B CLIC3 CLIC5 CLU CLUL1 CLVS1 CLVS2 CMA1 CMYA5 CNFN CNGB1 CNGB3 CNMD CNTFR CNTN5 CNTNAP2 CNTNAP5 COBL COCH COL10A1 COL11A1 COL12A1 COL13A1 COL1A1 COL1A2 COL22A1 COL24A1 COL2A1 COL3A1 COL4A1 COL4A2 COL4A5 COL4A6 COL5A1 COL5A2 COL6A1 COL6A3 COL8A1 COQ10A COQ8A COX6A2 COX7A1 COXFA4L3 CPA2 CPNE4 CPNE6 CPXCR1 CRAT CRCT1 CREG2 CRIPTO CRISP2 CRISP3 CRNN CRTAC1 CRYAB CRYM CSAG1 CSAG2 CSAG3 CSF2 CSMD2 CSMD3 CSN2 CSN3 CSPG4 CST1 CST4 CST5 CSTA CT45A10 CTCFL CTHRC1 CTNNA2 CTNNA3 CTNND2 CTRB2 CTSG CTTNBP2 CXCL10 CXCL11 CXCL13 CXCL17 CXCR2 CYP11A1 CYP1A2 CYP27B1 CYP2A13 CYP2E1 CYP2F1 CYP3A4 CYP3A5 CYP4B1 CYP4F11 CYP4F12 CYSRT1 DCBLD1 DCSTAMP DCT DDIT4L DEGS2 DEPTOR DES DGKK DHRS7C DIO1 DISP2 DISP3 DKK4 DLG2 DLGAP2 DLGAP3 DLK1 DLL3 DLX2 DLX6 DMBT1 DMP1 DMRT1 DMRTA2 DNAH17 DNAH5 DNAI1 DNASE1L3 DNMT3B DPEP2NB DPF1 DPF3 DPP6 DPT DRD5 DSCAM DSPP DUSP26 DUSP29 DUSP9 DYNAP ECM1 ECRG4 EDN3 EEF1A2 EGR3 ELANE ELAPOR1 ELAVL2 ELFN2 ELOVL3 EML5 EMP1 EMX1 EN1 EN2 ENAM ENDOU ENO2 ENO3 ENPP3 ENTPD8 ENTREP1 EPHA5 EPHB2 EPHX2 EPHX3 EPS8L1 EPYC ERBB4 ERFE ERICH3 ERN2 ERVV-1 ERVV-2 ESM1 ESPNL ESRRB ESRRG ETNPPL ETV3L EVA1A EVX2 EXOC1L EXTL1 F10 F2 F2RL2 FABP3 FABP7 FAIM2 FAM107A FAM180B FAM216B FAM237A FAM240C FAM3B FAM3D FAM47E-STBD1 FAM81B FAP FAXDC2 FBN2 FBP2 FBXO40 FCN2 FEZ1 FEZF1 FGA FGB FGF10 FGF19 FGF20 FGF6 FGF7 FGL1 FHAD1 FHL1 FIBCD1 FIGLA FILIP1 FITM1 FKBP10 FLG FLG2 FLNC FMO2 FN1 FNDC1 FNDC4 FNDC5 FOLR1 FOLR3 FOSB FOXA2 FOXC2 FOXE3 FOXI1 FOXI2 FOXI3 FOXJ1 FOXL1 FOXL2 FOXL2NB FPR2 FRMD5 FRZB FSD2 FST FSTL3 FTHL17 FUT3 FUT6 FXYD1 FYB2 GABRA4 GABRB2 GABRG2 GABRG3 GABRP GAD1 GADD45G GADL1 GALNT16 GALNTL6 GAMT GAPDHS GARIN1B GARIN4 GAST GATA4 GBP5 GBP6 GBX1 GBX2 GCKR GCNT3 GCOM1 GDF10 GDPD2 GFRA1 GFY GGTA1 GIP GJB1 GJB7 GJC1 GJC3 GJD4 GLRA3 GLYATL1 GMPR GNA14 GNAT3 GNG7 GNGT1 GOLGA6L2 GOLGA6L6 GOLGA6L7 GP2 GPC2 GPD1 GPD1L GPIHBP1 GPM6A GPNMB GPR101 GPR12 GPR149 GPR158 GPR176 GPR39 GPR50 GPRC6A GPT GPX3 GRB14 GREM1 GREM2 GRIA1 GRIA2 GRIA3 GRIA4 GRIK3 GRIN2D GRIN3B GRK7 GRM4 GRP GSDME GSTA1 GSTA3 GTSF1 GUCA1A GUCA1C GYS2 H1-3 H1-6 H2AC12 H2AC13 H2BC14 H2BC17 H2BW1 H2BW2 H3C10 H3C8 HAL HAO2 HAP1 HAPLN1 HBE1 HCAR1 HCN1 HDGFL1 HEPACAM HEPACAM2 HES7 HHATL HHIPL2 HHLA1 HIF3A HJV HKDC1 HLF HMCN2 HMGA2 HMGCLL1 HMGCS2 HOPX HOXA10 HOXA11 HOXA13 HOXA9 HOXB13 HOXB5 HOXB6 HOXB7 HOXB8 HOXB9 HOXC10 HOXC11 HOXC4 HOXC5 HOXC6 HOXC8 HOXC9 HOXD10 HOXD11 HOXD12 HOXD13 HPGD HPR HPSE2 HRC HS3ST6 HSD17B13 HSD3B1 HSPB2 HSPB6 HSPB7 HTN1 HTN3 HTR1D HTR2C HTR3A HTR3B HTR3E HTR7 HTRA4 IBSP ICAM5 ID4 IDI2 IDO1 IFI6 IFNK IFNL1 IFNL2 IGF2BP1 IGF2BP2 IGF2BP3 IGFBP1 IGFBP3 IGFL2 IGFL3 IGSF5 IL11 IL12A IL17A IL17D IL17F IL1RAPL2 IL1RN IL22 IL24 IL34 IL36A INHBA INSM2 IQCM IRAG2 IRGM IRX4 ISG15 ITGA11 ITGA5 ITGA6 ITGB1BP2 ITLN1 ITM2A ITPRID1 JAKMIP2 JAKMIP3 JPH2 JPH3 KANK4 KASH5 KBTBD12 KBTBD13 KCNA4 KCNA7 KCNB1 KCNC1 KCNC2 KCNG3 KCNIP2 KCNJ11 KCNJ12 KCNJ13 KCNK9 KCNS1 KCNT1 KCTD4 KCTD8 KHDC1L KIAA0408 KIF26B KISS1 KLB KLF15 KLF17 KLHDC7A KLHDC7B KLHDC8A KLHL31 KLHL33 KLHL34 KLHL38 KLHL40 KLHL41 KLK13 KRT13 KRT2 KRT222 KRT25 KRT28 KRT3 KRT31 KRT32 KRT33A KRT33B KRT35 KRT36 KRT4 KRT40 KRT7 KRT71 KRT76 KRT78 KRT84 KRT85 KRTAP1-1 KRTAP1-3 KRTAP10-2 KRTAP11-1 KRTAP13-1 KRTAP13-2 KRTAP17-1 KRTAP19-1 KRTAP3-1 KRTAP3-2 KRTAP3-3 KRTAP4-1 KRTAP7-1 KRTAP9-4 KRTAP9-8 KY LAMA1 LAMA3 LAMB4 LAMC2 LAMP5 LBX1 LBX2 LCE2D LCE6A LCN1 LCN6 LCN8 LDB3 LDHD LDLRAD1 LGALS12 LGI1 LGSN LHB LHCGR LHFPL3 LHFPL5 LHFPL7 LHX1 LHX5 LHX9 LIN28B LINGO2 LINGO4 LIPF LIPI LMO3 LMOD1 LMOD2 LMOD3 LMX1A LOC441239 LONRF2 LORICRIN LOXL2 LPL LPO LRAT LRFN2 LRRC10B LRRC14B LRRC15 LRRC2 LRRC26 LRRC30 LRRC31 LRRC39 LRRC3B LRRN4 LRRN4CL LRRTM1 LRRTM3 LRTM1 LSMEM1 LSMEM2 LTBP1 LTF LUZP4 LVRN LYPD2 LYPD8 LYVE1 LYZ MAB21L4 MAGEA1 MAGEA10 MAGEA11 MAGEA12 MAGEA2 MAGEA3 MAGEA4 MAGEA6 MAGEA9B MAGEB2 MAGEB6 MAGEC1 MAGEC2 MAL MAP1LC3C MAP7D2 MAPK4 MAPT MAS1L MATN3 MB MC5R MCEMP1 MCHR2 MEIOSIN MEPE METTL21C MFAP2 MGAM2 MGLL MIA MICAL2 MIOX MITF MIXL1 MLANA MLIP MLXIPL MMP1 MMP10 MMP11 MMP12 MMP13 MMP3 MMP8 MMP9 MMRN1 MNX1 MOGAT1 MORN5 MPO MPZ MRAP MRGPRE MRGPRX1 MRGPRX4 MS4A15 MS4A8 MSC MSTN MT1A MT3 MT4 MUC12 MUC15 MUC17 MUC19 MUC21 MUC22 MUC3A MUC4 MUC5AC MUC5B MUC7 MUCL3 MUSTN1 MYADML2 MYBPC1 MYBPC2 MYF5 MYF6 MYH2 MYH4 MYH6 MYH7 MYH7B MYL1 MYL10 MYL11 MYL2 MYL3 MYLK2 MYLK3 MYLK4 MYO18B MYO1B MYOC MYOM1 MYOM2 MYOM3 MYOT MYOZ1 MYOZ2 MYOZ3 MYPN MYRIP MYZAP NALF2 NCCRP1 NCMAP NDRG2 NEB NECAB2 NEFL NEFM NEK10 NELL2 NETO1 NEU4 NEURL1 NGB NID1 NID2 NIPSNAP3B NKAIN3 NKAPL NKX2-1 NKX2-2 NKX2-3 NKX2-6 NKX3-2 NKX6-1 NKX6-2 NLGN4X NLRP10 NLRP7 NME5 NMRK2 NMU NMUR2 NNAT NOBOX NOVA1 NPSR1 NPY1R NPY2R NPY5R NR1H4 NR3C2 NR4A1 NR4A3 NRAP NRG1 NRG2 NRG3 NRIP3 NT5C1A NT5DC4 NTM NTMT2 NTRK3 NTSR1 NUDT11 NUTM1 NUTM2F NWD1 NXPE2 NXPH1 NXPH4 OBP2A OBSCN OCA2 ODAM ODF4 OGN OLIG1 OMP ONECUT1 ONECUT2 ONECUT3 OPRK1 OPRM1 OPRPN OR1F1 OR2B6 OR2L2 OR51B5 OR56B4 OR5M11 OR6C70 ORM2 OSTN OTC P2RX2 P2RY4 P3H1 P3H2 P3H4 P4HA3 PABPC1L2A PABPC1L2B PACRG PADI1 PADI2 PADI3 PAEP PANX2 PAQR9 PATE2 PAX1 PAX5 PAX9 PCDH20 PCDHA13 PCDHGC5 PCK1 PCP4 PCP4L1 PCSK1N PCSK2 PCSK9 PDE4C PDE4DIP PDE6A PDIA2 PDK4 PDLIM3 PDX1 PDZD7 PDZK1 PEBP4 PEG3 PERM1 PFKFB1 PGM5 PGPEP1L PHACTR3 PHF24 PHKG1 PHLDB2 PHYH PHYHIP PI16 PIGR PIP PIPOX PITX3 PKHD1 PKHD1L1 PKIA PKLR PKNOX2 PLA2G2A PLA2G2E PLAAT5 PLAC1 PLAC8 PLAC9 PLAU PLCXD3 PLEKHA6 PLEKHB1 PLEKHG4B PLEKHS1 PLIN1 PLIN4 PLIN5 PLN PLOD3 PLP1 PLPP4 PLPP7 PLPPR1 PMEL PMEPA1 PNCK PNMT PNPLA7 POPDC2 POSTN POU4F1 POU6F2 PPBP PPDPFL PPEF1 PPL PPP1R12B PPP1R1A PPP1R1B PPP1R3A PPP1R3C PPP1R9A PPP4R4 PRAC2 PRAME PRB1 PRB3 PRB4 PRDM13 PRDM9 PRH1 PRH2 PRKAA2 PRKN PRMT8 PROC PROCR PROK1 PROM1 PRR20G PRR27 PRR32 PRR4 PRSS27 PRSS3 PRSS33 PSCA PSG5 PSG6 PTGDR2 PTGDS PTGFR PTH2R PTHLH PTN PTPRN PTPRR PXDN PYGM RAB3B RAG1 RASD2 RASGRF1 RBFOX1 RBM20 RBM24 RCAN2 RCOR2 RDH8 REDIC1 REG4 RELN REN RERGL RETNLB RFX8 RGN RGR RGS22 RGS4 RGS7BP RGS9BP RHBG RHCG RIC3 RIIAD1 RIMBP3 RIMS2 RIMS4 RNASE10 RNF157 RNF180 RNF183 RNF222 RNF224 RNFT2 RORC ROS1 RPE65 RPL3L RPRML RPS6KA6 RPTN RRAGD RSAD2 RSPH6A RSPO1 RTP3 RXFP1 RXFP3 RXRG RYR1 RYR2 S100A1 SALL4 SASH1 SATL1 SAXO3 SBK2 SCARA5 SCEL SCG3 SCG5 SCGB1A1 SCGB1D2 SCGB2A1 SCGB2A2 SCGB3A1 SCGB3A2 SCGN SCIN SCN11A SCN1B SCN2B SCN4A SCN7A SCN8A SCN9A SCNN1B SCRG1 SDK1 SDS SEC14L5 SELENBP1 SEMA3E SEMA6C SEMG2 SERPINA11 SERPINA5 SERPINB11 SERPINE1 SERPINH1 SERPINI2 SERTM1 SEZ6L SFRP5 SFTA2 SFTPA2 SFTPC SGCA SGCG SGK2 SGSM1 SH2D1B SH2D4B SH2D5 SH3BGR SH3BGRL2 SHISA3 SHISA7 SHISA9 SHISAL1 SHOX2 SIAH3 SIGLEC12 SIM2 SLAMF9 SLC13A2 SLC13A4 SLC13A5 SLC16A6 SLC17A9 SLC1A6 SLC1A7 SLC22A11 SLC22A25 SLC24A2 SLC24A5 SLC25A34 SLC25A4 SLC25A47 SLC27A6 SLC28A1 SLC29A4 SLC2A1 SLC2A4 SLC2A6 SLC30A2 SLC36A2 SLC38A3 SLC46A2 SLC4A4 SLC5A12 SLC5A8 SLC6A1 SLC6A17 SLC6A2 SLC6A4 SLC6A7 SLC7A10 SLC7A11 SLC7A14 SLC8A3 SLC9A4 SLCO1A2 SLCO1B3 SLCO4C1 SLCO5A1 SLCO6A1 SLITRK3 SLITRK5 SLN SLURP1 SMC1B SMCO1 SMCP SMIM31 SMIM5 SMPX SMR3A SMR3B SMTNL1 SMTNL2 SMYD1 SNX10 SNX31 SOHLH1 SORBS1 SORBS2 SORCS1 SOST SOX1 SOX11 SPAG6 SPANXB1 SPANXC SPARC SPDEF SPDYC SPEG SPHKAP SPINK1 SPINK5 SPINK7 SPINK8 SPINK9 SPNS2 SPNS3 SPOCD1 SPP1 SPRR2F SPRR3 SPTB SPX SRARP SRL SRPK3 SSTR1 SSX1 ST6GALNAC1 STAB2 STAC2 STAC3 STATH STC2 STEAP1B STMND1 STRA6 STRA8 STRIT1 STUM STX1A STYXL2 SUGCT SULF1 SUN3 SVOPL SYCN SYNDIG1 SYNGR1 SYNGR4 SYNM SYNPO2 SYNPO2L SYPL2 SYT1 SYT14 SYT4 SYT8 TAAR1 TAC1 TACR1 TAS2R38 TBX15 TBX4 TBX5 TBXT TCAP TCEA3 TCEAL2 TCEAL5 TCF24 TCN1 TDO2 TDRD1 TDRD12 TDRD5 TECRL TENM2 TENM3 TEX19 TEX26 TF TFAP2B TFF1 TFF2 TFF3 TGFBI TGFBR3 TGM3 TGM7 TH THBS2 THRSP TIMP4 TINAG TJP3 TKTL1 TLCD3B TLCD4 TLE2 TLX2 TM4SF19 TM6SF2 TMC7 TMEFF1 TMEFF2 TMEM100 TMEM132A TMEM132C TMEM158 TMEM163 TMEM178A TMEM182 TMEM210 TMEM213 TMEM229A TMEM233 TMEM252 TMEM26 TMEM270 TMEM278 TMEM38A TMEM52 TMEM52B TMEM92 TMOD1 TMPRSS11A TMPRSS11B TMPRSS11E TMPRSS2 TMT1A TNC TNFSF4 TNMD TNNC1 TNNC2 TNNI1 TNNI2 TNNT1 TNNT3 TNXB TOGARAM2 TOX2 TOX3 TPM2 TPPP2 TPRG1 TRARG1 TRDN TREH TREM1 TREM2 TREML2 TREML4 TRIM15 TRIM49 TRIM54 TRIM55 TRIM63 TRIM72 TRIML1 TRIML2 TRNP1 TRPA1 TRPC4 TRPM1 TRPV6 TSBP1 TSKS TSPAN10 TSPAN19 TSPAN8 TTC9 TTLL8 TTN TTR TTYH1 TTYH3 TUBB3 TXLNB TXNDC2 TYR TYRP1 UCHL1 UCP3 UGT1A8 UGT2A1 UGT2B7 UGT3A1 ULBP1 UNC45B UNC5D UPK1A UPK3A VAX1 VCAN VCX VEGFC VEGFD VGLL2 VIP VIPR2 VIT VRTN VSIG1 VSIG2 VSIG8 VSTM1 VSTM2A WDR49 WFDC2 WFDC6 WFIKKN2 WIF1 WNK4 WNT2 WT1 XIRP1 XIRP2 XKR4 XPNPEP2 YIPF7 ZAN ZBTB16 ZDHHC22 ZFP42 ZFP57 ZFP92 ZG16B ZIC2 ZIC5 ZIM2 ZNF114 ZNF280A ZNF469 ZNF471 ZNF728 ZNF844 ZP2 ZP4 ZPLD1
Column: oncotarget-10-6168-s003.xlsx-Sheet1-Unnamed_1
Caption: showed up and downregulation respectively with p-value <0.1. Filtering based on fold change (padj(FDR)<0.05, Log**2**

Genes (1653): A2ML1 AADACL2 AADACL3 AARD ABCA8 ABCC8 ABI3BP ABRA ACACB ACADL ACER1 ACHE ACKR1 ACOX2 ACSM3 ACSM5 ACSM6 ACSS3 ACTA1 ACTL8 ACTN2 ACTN3 ADAM12 ADAM23 ADAM8 ADAMTS12 ADAMTS14 ADAMTS16 ADAMTS19 ADAMTS2 ADAMTS20 ADAMTS6 ADAMTS7 ADAMTS8 ADCY10 ADCY2 ADCY8 ADCYAP1R1 ADD2 ADGRB3 ADGRE1 ADGRF1 ADGRG2 ADH1A ADH1B ADH1C ADH4 ADHFE1 ADIPOQ ADPRHL1 ADRA1A ADSS1 AFF2 AFP AGBL1 AGFG2 AGR2 AGXT AHSG AIF1L AIM2 AKAP19 AKR1C1 AKR1C2 AKR1C3 AKR1C8 ALDH1A2 ALDH1L1 ALLC ALOX12 ALPK3 ALPP AMDHD1 AMHR2 AMIGO2 AMOT AMPD1 AMTN AMY1B AMZ1 ANGPTL1 ANGPTL5 ANGPTL7 ANK1 ANK2 ANKRD2 ANKRD20A1 ANKRD23 ANKRD30BL ANKRD34B ANKS1B ANO1 ANO4 ANO5 ANXA1 ANXA10 ANXA13 ANXA9 APBA2 APELA APLN APOBEC2 APOBEC4 APOD AQP10 AQP2 AQP4 AQP5 AQP7 ARG1 ARHGAP20 ARHGAP36 ARMC3 ARPP21 ARSF ARSJ ART1 ART3 ART4 ART5 ARTN ASB10 ASB11 ASB12 ASB14 ASB15 ASB16 ASB2 ASB4 ASCL3 ASPA ASPHD1 ASPN ATOH1 ATOH7 ATOH8 ATP13A4 ATP1A2 ATP1A4 ATP2A1 ATP2B2 ATP6V0A4 ATP6V1B1 AZGP1 B3GALT1 B3GALT5 B3GNT6 B4GALNT1 B4GALNT2 BARX2 BATF2 BCAS1 BCAT1 BCL2L15 BEST3 BMP3 BMP5 BMP8A BOC BPIFA1 BPIFA2 BPIFB1 BPIFB2 BPIFB3 BPIFB6 BRDT BRINP3 BSND BST2 C10orf71 C11orf87 C14orf180 C15orf62 C16orf89 C19orf81 C19orf84 C1QL1 C1QL4 C1QTNF6 C1QTNF7 C1QTNF9 C1orf87 C20orf141 C20orf144 C2orf78 C6 C6orf58 C7 C9orf152 CA10 CA3 CA4 CA6 CA7 CA9 CAB39L CABS1 CABYR CACNA1B CACNA1S CACNB4 CACNG1 CACNG6 CADM2 CALB1 CALML6 CAMK2A CAMK2B CAMK2N2 CAND2 CAP2 CAPN14 CAPN3 CAPN5 CAPN6 CAPN9 CAPSL CARNS1 CASQ1 CAV3 CAVIN4 CBLN1 CBLN2 CBS CBY2 CCDC160 CCDC178 CCDC187 CCDC33 CCDC38 CCDC60 CCDC63 CCER2 CCIN CCL11 CCL14 CCL23 CCL28 CCN4 CCN5 CCNA1 CCNP CD276 CD300LG CD70 CDH10 CDH11 CDH12 CDH20 CDH22 CDH26 CDH4 CDK5R2 CDKN2A CDNF CDX1 CDX2 CEACAM1 CEACAM7 CEBPE CELSR3 CERCAM CES1 CES3 CFAP107 CFAP221 CFAP251 CFAP47 CFAP57 CFAP61 CFAP65 CFAP91 CFAP95 CFD CFHR4 CFL2 CFTR CGB5 CGB8 CGNL1 CHAD CHAT CHIT1 CHRDL1 CHRM1 CHRNA10 CHST11 CHST2 CHST4 CHST7 CHST9 CIDEA CIDEC CILP CILP2 CIMAP2 CIMIP2B CIROZ CKM CKMT2 CLCA4 CLCN1 CLCN4 CLCNKB CLDN10 CLDN11 CLDN14 CLDN6 CLEC12A CLEC1B CLEC3B CLIC3 CLIC5 CLU CLUL1 CLVS1 CLVS2 CMA1 CMYA5 CNFN CNGB1 CNGB3 CNMD CNTFR CNTN5 CNTNAP2 CNTNAP5 COBL COCH COL10A1 COL11A1 COL12A1 COL13A1 COL1A1 COL1A2 COL22A1 COL24A1 COL2A1 COL3A1 COL4A1 COL4A2 COL4A5 COL4A6 COL5A1 COL5A2 COL6A1 COL6A3 COL8A1 COQ10A COQ8A COX6A2 COX7A1 COXFA4L3 CPA2 CPNE4 CPNE6 CPXCR1 CRAT CRCT1 CREG2 CRIPTO CRISP2 CRISP3 CRNN CRTAC1 CRYAB CRYM CSAG1 CSAG2 CSAG3 CSF2 CSMD2 CSMD3 CSN2 CSN3 CSPG4 CST1 CST4 CST5 CSTA CT45A10 CTCFL CTHRC1 CTNNA2 CTNNA3 CTNND2 CTRB2 CTSG CTTNBP2 CXCL10 CXCL11 CXCL13 CXCL17 CXCR2 CYP11A1 CYP1A2 CYP27B1 CYP2A13 CYP2E1 CYP2F1 CYP3A4 CYP3A5 CYP4B1 CYP4F11 CYP4F12 CYSRT1 DCBLD1 DCSTAMP DCT DDIT4L DEGS2 DEPTOR DES DGKK DHRS7C DIO1 DISP2 DISP3 DKK4 DLG2 DLGAP2 DLGAP3 DLK1 DLL3 DLX2 DLX6 DMBT1 DMP1 DMRT1 DMRTA2 DNAH17 DNAH5 DNAI1 DNASE1L3 DNMT3B DPEP2NB DPF1 DPF3 DPP6 DPT DRD5 DSCAM DSPP DUSP26 DUSP29 DUSP9 DYNAP ECM1 ECRG4 EDN3 EEF1A2 EGR3 ELANE ELAPOR1 ELAVL2 ELFN2 ELOVL3 EML5 EMP1 EMX1 EN1 EN2 ENAM ENDOU ENO2 ENO3 ENPP3 ENTPD8 ENTREP1 EPHA5 EPHB2 EPHX2 EPHX3 EPS8L1 EPYC ERBB4 ERFE ERICH3 ERN2 ERVV-1 ERVV-2 ESM1 ESPNL ESRRB ESRRG ETNPPL ETV3L EVA1A EVX2 EXOC1L EXTL1 F10 F2 F2RL2 FABP3 FABP7 FAIM2 FAM107A FAM180B FAM216B FAM237A FAM3B FAM3D FAM47E-STBD1 FAM81B FAP FAXDC2 FBN2 FBP2 FBXO40 FCN2 FEZ1 FEZF1 FGA FGB FGF10 FGF19 FGF20 FGF6 FGF7 FGL1 FHAD1 FHL1 FIBCD1 FIGLA FILIP1 FITM1 FKBP10 FLG FLG2 FLNC FMO2 FN1 FNDC1 FNDC4 FNDC5 FOLR1 FOLR3 FOSB FOXA2 FOXC2 FOXE3 FOXI1 FOXI2 FOXI3 FOXJ1 FOXL1 FOXL2 FOXL2NB FPR2 FRMD5 FRZB FSD2 FST FSTL3 FTHL17 FUT3 FUT6 FXYD1 FYB2 GABRA4 GABRB2 GABRG2 GABRG3 GABRP GAD1 GADD45G GADL1 GALNT16 GALNTL6 GAMT GAPDHS GARIN1B GARIN4 GAST GATA4 GBP5 GBP6 GBX1 GBX2 GCKR GCNT3 GCOM1 GDF10 GDPD2 GFRA1 GFY GGTA1 GIP GJB1 GJB7 GJC1 GJC3 GJD4 GLRA3 GLYATL1 GMPR GNA14 GNAT3 GNG7 GNGT1 GOLGA6L2 GOLGA6L6 GOLGA6L7 GP2 GPC2 GPD1 GPD1L GPIHBP1 GPM6A GPNMB GPR101 GPR12 GPR149 GPR158 GPR176 GPR39 GPR50 GPRC6A GPT GPX3 GRB14 GREM1 GREM2 GRIA1 GRIA2 GRIA3 GRIA4 GRIK3 GRIN2D GRIN3B GRK7 GRM4 GRP GSDME GSTA1 GSTA3 GTSF1 GUCA1A GUCA1C GYS2 H1-3 H1-6 H2AC12 H2AC13 H2BC14 H2BC17 H2BW1 H2BW2 H3C10 H3C8 HAL HAO2 HAP1 HAPLN1 HBE1 HCAR1 HCN1 HDGFL1 HEPACAM HEPACAM2 HES7 HHATL HHIPL2 HHLA1 HIF3A HJV HKDC1 HLF HMCN2 HMGA2 HMGCLL1 HMGCS2 HOPX HOXA10 HOXA11 HOXA13 HOXA9 HOXB13 HOXB5 HOXB6 HOXB7 HOXB8 HOXB9 HOXC10 HOXC11 HOXC4 HOXC5 HOXC6 HOXC8 HOXC9 HOXD10 HOXD11 HOXD12 HOXD13 HPGD HPR HPSE2 HRC HS3ST6 HSD17B13 HSD3B1 HSPB2 HSPB6 HSPB7 HTN1 HTN3 HTR1D HTR2C HTR3A HTR3B HTR3E HTR7 HTRA4 IBSP ICAM5 ID4 IDI2 IDO1 IFI6 IFNK IFNL1 IFNL2 IGF2BP1 IGF2BP2 IGF2BP3 IGFBP1 IGFBP3 IGFL2 IGFL3 IGSF5 IL11 IL12A IL17A IL17D IL17F IL1RAPL2 IL1RN IL22 IL24 IL34 IL36A INHBA INSM2 IQCM IRAG2 IRGM IRX4 ISG15 ITGA11 ITGA5 ITGA6 ITGB1BP2 ITLN1 ITM2A ITPRID1 JAKMIP2 JAKMIP3 JPH2 JPH3 KANK4 KASH5 KBTBD12 KBTBD13 KCNA4 KCNA7 KCNB1 KCNC1 KCNC2 KCNG3 KCNIP2 KCNJ11 KCNJ12 KCNJ13 KCNK9 KCNS1 KCNT1 KCTD4 KCTD8 KHDC1L KIAA0408 KIF26B KISS1 KLB KLF15 KLF17 KLHDC7A KLHDC7B KLHDC8A KLHL31 KLHL33 KLHL34 KLHL38 KLHL40 KLHL41 KLK13 KRT13 KRT2 KRT222 KRT25 KRT28 KRT3 KRT31 KRT32 KRT33A KRT33B KRT35 KRT36 KRT4 KRT40 KRT7 KRT71 KRT76 KRT78 KRT84 KRT85 KRTAP1-1 KRTAP1-3 KRTAP10-2 KRTAP11-1 KRTAP13-1 KRTAP13-2 KRTAP17-1 KRTAP19-1 KRTAP3-1 KRTAP3-2 KRTAP3-3 KRTAP4-1 KRTAP7-1 KRTAP9-4 KRTAP9-8 KY LAMA1 LAMA3 LAMB4 LAMC2 LAMP5 LBX1 LBX2 LCE2D LCE6A LCN1 LCN6 LCN8 LDB3 LDHD LDLRAD1 LGALS12 LGI1 LGSN LHB LHCGR LHFPL3 LHFPL5 LHFPL7 LHX1 LHX5 LHX9 LIN28B LINGO2 LINGO4 LIPF LIPI LMO3 LMOD1 LMOD2 LMOD3 LMX1A LOC100533997 LONRF2 LOXL2 LPL LPO LRAT LRFN2 LRRC10B LRRC14B LRRC15 LRRC2 LRRC26 LRRC30 LRRC31 LRRC39 LRRC3B LRRN4 LRRN4CL LRRTM1 LRRTM3 LRTM1 LSMEM1 LSMEM2 LTBP1 LTF LUZP4 LVRN LYPD2 LYPD8 LYVE1 LYZ MAB21L4 MAGEA1 MAGEA10 MAGEA11 MAGEA12 MAGEA2 MAGEA3 MAGEA4 MAGEA6 MAGEA9B MAGEB2 MAGEB6 MAGEC1 MAGEC2 MAL MAP1LC3C MAP7D2 MAPK4 MAPT MAS1L MATN3 MB MC5R MCEMP1 MCHR2 MEIOSIN MEPE METTL21C MFAP2 MGAM2 MGLL MIA MICAL2 MIOX MITF MIXL1 MLANA MLIP MLXIPL MMP1 MMP10 MMP11 MMP12 MMP13 MMP3 MMP8 MMP9 MMRN1 MNX1 MOGAT1 MORN5 MPO MPZ MRAP MRGPRE MRGPRX1 MRGPRX4 MS4A15 MS4A8 MSC MSTN MT1A MT3 MT4 MUC12 MUC15 MUC17 MUC19 MUC21 MUC22 MUC3A MUC4 MUC5AC MUC5B MUC7 MUCL3 MUSTN1 MYADML2 MYBPC1 MYBPC2 MYF5 MYF6 MYH2 MYH4 MYH6 MYH7 MYH7B MYL1 MYL10 MYL11 MYL2 MYL3 MYLK2 MYLK3 MYLK4 MYO18B MYO1B MYOC MYOM1 MYOM2 MYOM3 MYOT MYOZ1 MYOZ2 MYOZ3 MYPN MYRIP MYZAP NALF2 NCCRP1 NCMAP NDRG2 NEB NECAB2 NEFL NEFM NEK10 NELL2 NETO1 NEU4 NEURL1 NGB NID1 NID2 NIPSNAP3B NKAIN3 NKAPL NKX2-1 NKX2-2 NKX2-3 NKX2-6 NKX3-2 NKX6-1 NKX6-2 NLGN4X NLRP10 NLRP7 NME5 NMRK2 NMU NMUR2 NNAT NOBOX NOVA1 NPBWR1 NPSR1 NPY1R NPY2R NPY5R NR1H4 NR3C2 NR4A1 NR4A3 NRAP NRG1 NRG2 NRG3 NRIP3 NT5C1A NT5DC4 NTM NTMT2 NTRK3 NTSR1 NUDT11 NUTM1 NUTM2F NWD1 NXPE2 NXPH1 NXPH4 OBP2A OBSCN OCA2 ODAM ODF4 OGN OLIG1 OMP ONECUT1 ONECUT2 ONECUT3 OPRK1 OPRM1 OPRPN OR10AC1 OR11H7 OR1F1 OR2B6 OR2L2 OR51B5 OR56B4 OR5M11 OR6C70 ORM2 OSTN OTC P2RX2 P2RY4 P3H1 P3H2 P3H4 P4HA3 PABPC1L2A PABPC1L2B PACRG PADI1 PADI2 PADI3 PAEP PANX2 PAQR9 PATE2 PAX1 PAX5 PAX9 PCDH20 PCDHA13 PCDHGC5 PCK1 PCP4 PCP4L1 PCSK1N PCSK2 PCSK9 PDE4C PDE4DIP PDE6A PDIA2 PDK4 PDLIM3 PDX1 PDZD7 PDZK1 PEBP4 PEG3 PERM1 PFKFB1 PGM5 PGPEP1L PHACTR3 PHF24 PHKG1 PHLDB2 PHYH PHYHIP PI16 PIGR PIP PIPOX PITX3 PKHD1 PKHD1L1 PKIA PKLR PKNOX2 PLA2G2A PLA2G2E PLAAT5 PLAC1 PLAC8 PLAC9 PLAU PLCXD3 PLEKHA6 PLEKHB1 PLEKHG4B PLEKHS1 PLIN1 PLIN4 PLIN5 PLN PLOD3 PLP1 PLPP4 PLPP7 PLPPR1 PMEL PMEPA1 PNCK PNMT PNPLA7 POPDC2 POSTN POU4F1 POU6F2 PPBP PPDPFL PPEF1 PPL PPP1R12B PPP1R1A PPP1R1B PPP1R3A PPP1R3C PPP1R9A PPP4R4 PRAC2 PRAME PRB1 PRB3 PRB4 PRDM13 PRDM9 PRH1 PRH2 PRKAA2 PRKN PRMT8 PROC PROCR PROK1 PROM1 PRR27 PRR32 PRR4 PRSS27 PRSS3 PRSS33 PSCA PSG5 PSG6 PTGDR2 PTGDS PTGFR PTH2R PTHLH PTN PTPRN PTPRR PXDN PYGM RAB3B RAG1 RASD2 RASGRF1 RBFOX1 RBM20 RBM24 RCAN2 RCOR2 RDH8 REDIC1 REG4 RELN REN RERGL RETNLB RFX8 RGN RGR RGS22 RGS4 RGS7BP RGS9BP RHBG RHCG RIC3 RIIAD1 RIMBP3 RIMS2 RIMS4 RNASE10 RNF157 RNF180 RNF183 RNF222 RNF224 RNFT2 RORC ROS1 RPE65 RPL3L RPRML RPS6KA6 RPTN RRAGD RSAD2 RSPH6A RSPO1 RTP3 RXFP1 RXFP3 RXRG RYR1 RYR2 S100A1 SALL4 SASH1 SATL1 SBK2 SCARA5 SCEL SCG3 SCG5 SCGB1A1 SCGB1D2 SCGB2A1 SCGB2A2 SCGB3A1 SCGB3A2 SCGN SCIN SCN11A SCN1B SCN2B SCN4A SCN7A SCN8A SCN9A SCNN1B SCRG1 SDK1 SDS SEC14L5 SELENBP1 SEMA3E SEMA6C SEMG2 SERPINA11 SERPINA5 SERPINB11 SERPINE1 SERPINH1 SERPINI2 SERTM1 SEZ6L SFRP5 SFTA2 SFTPA2 SFTPC SGCA SGCG SGK2 SGSM1 SH2D1B SH2D4B SH2D5 SH3BGR SH3BGRL2 SHISA3 SHISA7 SHISA9 SHISAL1 SHOX2 SIAH3 SIGLEC12 SIM2 SLAMF9 SLC13A2 SLC13A4 SLC13A5 SLC16A6 SLC17A9 SLC1A6 SLC1A7 SLC22A11 SLC22A25 SLC24A2 SLC24A5 SLC25A34 SLC25A4 SLC25A47 SLC27A6 SLC28A1 SLC29A4 SLC2A1 SLC2A4 SLC2A6 SLC30A2 SLC36A2 SLC38A3 SLC46A2 SLC4A4 SLC5A12 SLC5A8 SLC6A1 SLC6A17 SLC6A2 SLC6A4 SLC6A7 SLC7A10 SLC7A11 SLC7A14 SLC8A3 SLC9A4 SLCO1A2 SLCO1B3 SLCO4C1 SLCO5A1 SLCO6A1 SLITRK3 SLITRK5 SLN SLURP1 SMC1B SMCO1 SMCP SMIM31 SMIM5 SMPX SMR3A SMR3B SMTNL1 SMTNL2 SMYD1 SNX10 SNX31 SOHLH1 SORBS1 SORBS2 SORCS1 SOST SOX1 SOX11 SPAG6 SPANXB1 SPANXC SPARC SPDEF SPDYC SPEG SPHKAP SPINK1 SPINK5 SPINK7 SPINK8 SPINK9 SPNS2 SPNS3 SPOCD1 SPP1 SPRR2F SPRR3 SPTB SPX SRARP SRL SRPK3 SSTR1 SSX1 ST6GALNAC1 STAB2 STAC2 STAC3 STATH STC2 STEAP1B STMND1 STRA6 STRA8 STRIT1 STUM STX1A SUGCT SULF1 SUN3 SVOPL SYCN SYNDIG1 SYNGR1 SYNGR4 SYNM SYNPO2 SYNPO2L SYPL2 SYT1 SYT14 SYT4 SYT8 TAAR1 TAC1 TACR1 TAS2R38 TBX15 TBX4 TBX5 TBXT TCAP TCEA3 TCEAL2 TCEAL5 TCEAL6 TCF24 TCN1 TDO2 TDRD1 TDRD12 TDRD5 TECRL TENM2 TENM3 TEX19 TEX26 TF TFAP2B TFF1 TFF2 TFF3 TGFBI TGFBR3 TGM3 TGM7 TH THBS2 THRSP TIMP4 TINAG TJP3 TKTL1 TLCD3B TLCD4 TLE2 TLX2 TM4SF19 TM6SF2 TMC7 TMEFF1 TMEFF2 TMEM100 TMEM132A TMEM132C TMEM158 TMEM163 TMEM178A TMEM182 TMEM210 TMEM213 TMEM229A TMEM233 TMEM252 TMEM26 TMEM270 TMEM278 TMEM38A TMEM52 TMEM52B TMEM92 TMOD1 TMPRSS11A TMPRSS11B TMPRSS11E TMPRSS2 TMT1A TNC TNFSF4 TNMD TNNC1 TNNC2 TNNI1 TNNI2 TNNT1 TNNT3 TNXB TOGARAM2 TOX2 TOX3 TPM2 TPPP2 TPRG1 TRARG1 TRDN TREH TREM1 TREM2 TREML2 TREML4 TRIM15 TRIM49 TRIM54 TRIM55 TRIM63 TRIM72 TRIML1 TRIML2 TRNP1 TRPA1 TRPC4 TRPM1 TRPV6 TSBP1 TSKS TSPAN10 TSPAN19 TSPAN8 TTC9 TTLL8 TTN TTR TTYH1 TTYH3 TUBB3 TXLNB TXNDC2 TYR TYRP1 UCHL1 UCP3 UGT1A8 UGT2A1 UGT2B7 UGT3A1 ULBP1 UNC45B UNC5D UPK1A UPK3A VAX1 VCAN VCX VEGFC VEGFD VGLL2 VIP VIPR2 VIT VRTN VSIG1 VSIG2 VSIG8 VSTM1 VSTM2A WDR49 WFDC2 WFDC6 WFIKKN2 WIF1 WNK4 WNT2 WT1 XIRP1 XIRP2 XKR4 XPNPEP2 YIPF7 ZAN ZBTB16 ZDHHC22 ZFP42 ZFP57 ZFP92 ZG16B ZIC2 ZIC5 ZIM2 ZNF114 ZNF280A ZNF469 ZNF471 ZNF728 ZNF844 ZP2 ZP4 ZPLD1
Column: oncotarget-10-6168-s003.xlsx-Sheet1-Unnamed_2
Caption: showed up and downregulation respectively with p-value <0.1. Filtering based on fold change (padj(FDR)<0.05, Log**2**

Paper: PMC6817442 (part 1 of 2)
